Paper: PMC6044628
Gene lists read by software from the paper's tables and supplementary files (Rummagene). Names were converted to human gene symbols, whatever the organism studied; row order is not kept.

Column: ao7b01971.nxml--gene
Caption: instructions. The primers were synthesized commercially by Life Technologies Limited and are shown in **Table 6**  Primer Sequences Used for Real-Time PCRBcl-2BaxFascaspase-3caspase-8caspase-9GAPDH
Genes (5): BCL2, CASP3, CASP8, CASP9, GAPDH
